Source: Rummagene, which extracts columns of genes from supplementary tables. Genes are given as human symbols even where the study used another organism, and not in the table's order.

Genes (7): BST2 CD47 HLA-A HLA-B HLA-C S100A8 S100A9
Column: frtra-01-952785.nxml-Table_1-Ligand

Paper: PMC11235271
